Paper: PMC9745062
Gene lists read by software from the paper's tables and supplementary files (Rummagene). Names were converted to human gene symbols, whatever the organism studied; row order is not kept.

Column: fnins-16-1002590.pdf-1-Unnamed_1; fnins-16-1002590.pdf-2-Unnamed_2
Genes (8): IRAK3, FKBP8, ERBB2, BICRA, CHST12, PLXNC1, EMB, AFF2

Column: Data_Sheet_1.XLSX-Supplementary_Table_1-Unnamed_7
Caption: 63 upregulated circRNAs and 62 downregulated circRNAs in the discovery cohort (Figure 1A and **Supplementary Table 1**)  Click here for additional data file
Genes (108): FECH, KDM4B, TFRC, LYST, GSE1, MMS22L, YY1AP1, SIRT5, SLC36A1, CARHSP1, FAM193B, FBRS, MYBL2, IFNGR2, IQGAP1, TTPAL, LCOR, PEAK3, CAPRIN1, DNAJC3, CCDC126, ANKIB1, TMED2, ADCY9, RBM33, ZNF800, CHST12, PATL1, ANK1, ABCA13, ZFAND4, STX16, MTMR10, TET3, ABCB10, WDFY3, RASA3, FIP1L1, PIK3C3, VAPA, ZCCHC2, TBC1D22B, POLE2, SLC8A1, AFF2, VMP1, DOP1B, FAM228B, MCTP2, PHF21A, ZNF362, SMC4, TMCC2, IRAK3, TSPAN5, RDH11, ASH1L, NUSAP1, CLNS1A, TTC39C, NUP214, PRKD3, PLXNC1, MAD1L1, HAGH, BICRA, CSNK1G3, LTBP1, ERGIC2, RASA2, CEP128, ECSIT, PHLPP2, KANSL1, HNRNPM, ERCC6L2, PHC3, N4BP2L2, EHMT1, ZMYM4, RERE, ANKRD12, SP2, INO80, GYPB, NFATC2, ILRUN, PRKCB, KDM1A, FOXN3, MYO9B, KDM1B, CPSF7, PTPN22, RHOT1, ERBB2, LRRK2, HERPUD2, FKBP8, MAGED1, NFAM1, EMB, CSGALNACT2, CANX, RELL1, CNOT1, APBB1IP, SLTM

Column: Data_Sheet_1.XLSX-Supplementary_Table_2-Unnamed_7
Caption: 63 upregulated circRNAs and 62 downregulated circRNAs in the discovery cohort (Figure 1A and **Supplementary Table 1**)  Click here for additional data file
Genes (216): SOS2, PRDM2, ELK4, LARP4, THEMIS, FXR1, DNAJC3, CLNS1A, MKLN1, N4BP2L2, SCAF8, AP3B1, POC1B, CIZ1, ITGAL, DENND4A, ERC1, GKAP1, SPAST, PDE8A, UCHL3, ESYT2, BCL11B, POLA1, HECTD1, AUTS2, GNAQ, ZMYM4, CEP43, CCDC18, CTBP1, PHLPP2, FBRS, FAM193B, CHST12, PPIP5K2, KDM1B, SRRM1, ARCN1, HIPK3, ARFGEF1, SEC62, ERBB2, AFF2, HYCC1, DYSF, STAU2, BARD1, PTPRA, FAM228B, CSF2RA, TLR5, WWC3, SLC8A1, USP3, BPTF, PIP4P2, LZIC, ATF7IP, NFATC2, DACH1, ANKRD12, AGFG1, TOP1, ABCA13, SSH2, XPO6, TNK2, VRK1, TUT7, KANSL1L, UBXN4, GPBP1, VPS13A, CCDC125, NEMF, RASA3, NAB1, KLHL2, TTPAL, BICRA, SLF1, TMEM71, ILKAP, ZNF780B, PAPOLA, ANKRD13C, MCTP2, SLC11A1, NEDD4L, MIB1, MAGED1, ZMYND8, SETBP1, RAPGEF2, CBLB, VPS50, ZNF516, DGKD, LYST, ATP8B4, RBM33, PCMTD1, PARP8, WSB1, FAM13B, PHACTR4, ASAP1, DCUN1D4, RBM39, ZNF124, ERGIC2, UBAP2, TFRC, SUCO, PICALM, MAN1A2, SLAIN2, EMILIN2, PTPN22, AGTPBP1, XRN2, MCTP1, SPIDR, PLCL2, MYBL2, DPYD, FGD4, VPS13C, LAT2, UBE2G1, LIMK2, CCDC126, IRAK3, CCDC66, FNDC3B, FRMD4A, VMP1, IQGAP1, MANBA, MNT, XPO7, SKA3, PSME4, VCAN, ASH1L, MINDY3, ATF2, NFATC3, HYCC2, CDK13, RNASEH2B, AXIN1, TM9SF3, TANK, CCDC91, ATP9B, CCT2, GDI2, TPST1, ZNF609, DENND1B, FKBP8, BACH1, AKAP7, IL15RA, RANBP9, SNRK, PHC3, CSNK1G3, TBC1D1, ATP5F1C, USP7, CR1L, TMEM165, MED17, R3HDM1, CSPP1, PSEN1, SHOC2, AGK, PIP5K1C, SNX14, TMX4, BRWD1, NHLRC2, SETDB2, SOS1, VAPA, KLHL8, SGMS1, SCLT1, PPP4R1, EMB, WAC, TLK1, SLTM, QSOX2, EIF4E3, UIMC1, PLXNC1, SOX6, WDFY3, UBQLN1, PCNX1, PLBD1, DISC1, MAST3, PCNT, NLRP12, AMY2B, USP1, ASPH, VRK2, GSE1, ABCB10

Column: Data_Sheet_1.XLSX-Supplementary_Table_3-Unnamed_7
Caption: 63 upregulated circRNAs and 62 downregulated circRNAs in the discovery cohort (Figure 1A and **Supplementary Table 1**)  Click here for additional data file
Genes (44): HOOK3, CHST12, CNOT1, PLXNC1, FIP1L1, PHC3, USP32, ILRUN, AXIN1, HCK, TTPAL, EMB, AFF2, ERBB2, LCOR, GSE1, NUP214, RBM33, MYO9B, GYPB, PHLPP2, NME8, TET3, CARHSP1, EIF2AK2, SPPL3, MAD1L1, PLSCR4, ASH1L, BICRA, SNX29, SBF2, FBRS, FKBP8, HNRNPM, SP2, IRAK3, KDM1A, ATM, ECSIT, UBAP2, POLR3GL, ADCY9, ZCCHC2

Column: Data_Sheet_1.XLSX-Supplementary_Table_4-Unnamed_7
Caption: 63 upregulated circRNAs and 62 downregulated circRNAs in the discovery cohort (Figure 1A and **Supplementary Table 1**)  Click here for additional data file
Genes (71): FKBP8, ABCA13, NFATC2, ZNF124, POLA1, FXR1, FGD4, ELK4, MANBA, NFATC3, ARFGEF1, PHC3, NEDD4L, RASA3, DENND4A, AP3B1, UBAP2, RBM33, WAC, PICALM, KDM1B, ANKRD12, KANSL1L, PSME4, PPP4R1, LAT2, SCLT1, PLXNC1, N4BP2L2, MNT, MYBL2, AFF2, XPO7, KLHL2, FAM228B, TBC1D1, TPST1, VPS13A, HYCC2, EMB, WWC3, TOP1, NEMF, CSF2RA, PRDM2, ASPH, VPS50, SLC8A1, CBLB, SUCO, CHST12, CSNK1G3, HIPK3, ATP8B4, EIF4E3, BICRA, IQGAP1, AGFG1, VAPA, ZNF609, ATP5F1C, IRAK3, ERBB2, VRK1, DGKD, SETDB2, MAGED1, MCTP2, ERC1, AGTPBP1, SRRM1
